Paper: PMC7392733
Gene lists read by software from the paper's tables and supplementary files (Rummagene). Names were converted to human gene symbols, whatever the organism studied; row order is not kept.

Column: 13059_2020_2092_MOESM9_ESM.xlsx-CanSAR_Analysis-Gene_Symbol
Caption: Akt activation (e.g., Pten, Ptpro, Pik3r1) [85–87], and Ras/Erk/Mek activation (e.g., Pdgfra, Nf1, Spred1) [88–**9**]  Additional file 9: Table S8. Druggable genes
Genes (147): PRKCA RUVBL2 VPS54 NALCN BAZ1A DDAH1 ENPP2 EGFR USP1 NEK7 PIK3C3 MAP2K2 ZFHX4 BCL10 ENC1 PKD1L1 AKAP13 HRAS PCLO GRIA4 KDM1B PLA2G2D HTR2A TENM2 SNX29 CREBBP IL1RAPL1 MYO7B FSTL5 FNTB PTPRJ TTC39B CDH11 TANK APP ZEB2 TNR SP3 DGKB MAPK3 ABHD2 ARHGEF28 BICC1 CASK KCNH8 LAMA3 KCNJ16 USP9Y ANKRD28 PTK2 PRDM16 SMARCA2 ZFYVE26 HCRTR2 PTP4A2 EIF3E ABCA13 JDP2 SEMA3D GPR85 PIK3R1 SAT1 GRM3 MAPK1 DYNC1LI2 MYT1 NCKAP5 CDC14A PDZRN4 MAGI1 ASAP1 ADIPOR1 NFS1 DMD ARAP1 MYO10 MAP3K4 EPN2 MAP2K1 CBL PSAT1 PTBP2 MAP2 TRPM8 BAZ1B TGS1 INVS EIF2AK3 HDAC9 PLK4 ANKRD40 NBEA ESR1 GLP2R HTR1F NF1 CCNA2 ERAP1 KRAS FAT3 NT5C2 TBC1D8B MAP3K1 TTC28 PPP2R2B NRAS PARP8 SND1 GRIA3 AKT1 SLC8A1 MAGI2 TENM3 ITGA1 PDGFRA DECR1 CXADR CSNK1G3 NAV3 LRRC8D PDE4B PTEN ATP10A CSMD1 CCNB3 PRDM5 PTPRO TOX HIPK2 MUSK LIMS2 MMP16 ESYT2 SLC7A11 CSMD3 ITGAM TEAD2 SPAG17 DCC NAMPT TDRD3 DDX3Y ATP2A2 PRCC AURKC CUL2 TP53
